Paper: PMC11294870
Gene lists read by software from the paper's tables and supplementary files (Rummagene). Names were converted to human gene symbols, whatever the organism studied; row order is not kept.

Column: JEV2-13-e12472.nxml-TABLE_2-Angiogenesis
Genes (6): TFPI, PTK2, FZD7, NTN4, PDGFRA, F3
